Paper: PMC11626114
Gene lists read by software from the paper's tables and supplementary files (Rummagene). Names were converted to human gene symbols, whatever the organism studied; row order is not kept.

Column: pnas.202404848.nxml-Table_2-Combined
Genes (9): BACE2, CAAP1, CD44, FHIT, MACROD2, NLGN1, OPCML, RBFOX1, TBC1D4

Column: pnas.2404848121.sapp.pdf-2-Nearest_gene
Genes (9): FHIT, HMX3, KLHL7, LTBP1, LYZL1, PPP1R13B, RUNX3, SLC1A2, TYRP1

Column: pnas.2404848121.sapp.pdf-3-Nearest_gene
Genes (8): DPP6, ISM1, LINGO2, LYPD8, PLXDC2, RHOJ, SERTAD2, SNX29
